Paper: PMC12811254
Source: Rummagene, which extracts columns of genes from supplementary tables. Genes are given as human symbols even where the study used another organism, and not in the table's order.

Column: 41467_2025_67961_MOESM4_ESM.xlsx-SF11A-antigen
Genes (6): CD14, CCR2, FCGR1A, CD163, MRC1, CD86
